Gene lists read by software from the paper's tables and supplementary files (Rummagene). Names were converted to human gene symbols, whatever the organism studied; row order is not kept.

Genes (5): CD3D, CD3E, CD3G, CD8A, PTPRC
Column: 13058_2022_1572_MOESM13_ESM.xlsx-Feuil1-CTL
Caption: averaging the RSEM log2-transformed gene expressions of the corresponding component genes [54–56] (Additional file **13**)  Additional file 13: Supplemental file 1: Presentation of the five meta-genes used: IFN-γ, immune checkpoints (ICK), cytotoxicity (CYTOX), Th1 orientation (Th1) and cytotoxic lymphocytes (CTL)

Genes (19): BTLA, CD27, CD274, CD276, CD28, CD40, CTLA4, HAVCR2, ICOS, IDO1, IL2RB, LAG3, PDCD1, PDCD1LG2, TNFRSF18, TNFRSF4, TNFRSF9, VSIR, VTCN1
Column: 13058_2022_1572_MOESM13_ESM.xlsx-Feuil1-ICK

Genes (5): CXCL10, CXCL9, IDO1, IFNG, STAT1
Column: 13058_2022_1572_MOESM13_ESM.xlsx-Feuil1-IFN-γ

Paper: PMC9675271
